Paper: PMC12650167
Gene lists read by software from the paper's tables and supplementary files (Rummagene). Names were converted to human gene symbols, whatever the organism studied; row order is not kept.

Column: biomolecules-15-01561.nxml-Table_5-Protein_Symbol
Genes (18): CCNB2 ENPP1 HLA-A IQGAP2 ITGB1 LARP4 ME3 METTL13 NDUFA5 NOLC1 PACS1 PCNP PDCD4 PPP1R14B SMYD3 TANK TRMT5 UBE2E3
